Paper: PMC3995692
Source: Rummagene, which extracts columns of genes from supplementary tables. Genes are given as human symbols even where the study used another organism, and not in the table's order.

Column: pone.0094784.pdf-3-Gene
Genes (22): AFF2, ANAPC13, BACE2, CHRNA6, CRYBG3, CXCL13, DRP2, ESF1, FGFR1OP2, H2BC14, H4C4, IFI44L, JAG1, LILRB1, MKKS, MME, MPIG6B, MYBPC1, NCAM2, OLR1, SPATS2L, TUBA3E
